Paper: PMC6878787 (part 1 of 4)
Gene lists read by software from the paper's tables and supplementary files (Rummagene). Names were converted to human gene symbols, whatever the organism studied; row order is not kept.

Column: NIHMS1511995-supplement-5.xlsx-1462_DAZL-enhanced_GO-Unnamed_5
Caption: were significantly enriched for GO terms associated with the extracellular region and plasma membrane (**Data S4**)
Genes (7): RANBP17, SLC6A4, HDAC6, TEX11, CUL5, CHGA, SPICE1

Column: NIHMS1511995-supplement-5.xlsx-1462_DAZL-enhanced_GO-Unnamed_6
Caption: were significantly enriched for GO terms associated with the extracellular region and plasma membrane (**Data S4**)
Genes (6): NPLOC4, KIF20A, MAP3K5, RFWD3, MAEL, E2F6

Column: NIHMS1511995-supplement-5.xlsx-1462_DAZL-enhanced_GO-Unnamed_9
Caption: were significantly enriched for GO terms associated with the extracellular region and plasma membrane (**Data S4**)
Genes (6): MCM10, ZFYVE28, MAGEB1, ARHGAP44, EDC4, INCENP

Column: NIHMS1511995-supplement-5.xlsx-1462_DAZL-enhanced_GO-Unnamed_10
Caption: were significantly enriched for GO terms associated with the extracellular region and plasma membrane (**Data S4**)
Genes (5): CAD, PRTG, INTS6, MAGEB4, MAP3K9

Column: NIHMS1511995-supplement-5.xlsx-1462_DAZL-enhanced_GO-Unnamed_11
Caption: were significantly enriched for GO terms associated with the extracellular region and plasma membrane (**Data S4**)
Genes (6): RAPGEF6, EIPR1, SDC4, CPSF4, PIK3C3, FXR2

Column: NIHMS1511995-supplement-5.xlsx-1462_DAZL-enhanced_GO-Unnamed_12
Caption: were significantly enriched for GO terms associated with the extracellular region and plasma membrane (**Data S4**)
Genes (7): STAG3, CLGN, MIOS, CHFR, SKAP1, SLC4A1AP, EIF5A

Column: NIHMS1511995-supplement-5.xlsx-1462_DAZL-enhanced_GO-Unnamed_13
Caption: were significantly enriched for GO terms associated with the extracellular region and plasma membrane (**Data S4**)
Genes (7): DHX35, CCDC150, COQ8A, ACOT9, TTK, NANS, CPSF3

Column: NIHMS1511995-supplement-5.xlsx-1462_DAZL-enhanced_GO-Unnamed_14
Caption: were significantly enriched for GO terms associated with the extracellular region and plasma membrane (**Data S4**)
Genes (7): SKIC8, TUBB4B, TRIM52, PDCD2L, CASP8AP2, DHX32, KIF2C

Column: NIHMS1511995-supplement-5.xlsx-1462_DAZL-enhanced_GO-Unnamed_15
Caption: were significantly enriched for GO terms associated with the extracellular region and plasma membrane (**Data S4**)
Genes (6): SAE1, ACOT7, ELP1, WDR62, CPSF1, ORC1

Column: NIHMS1511995-supplement-5.xlsx-1462_DAZL-enhanced_GO-Unnamed_16
Caption: were significantly enriched for GO terms associated with the extracellular region and plasma membrane (**Data S4**)
Genes (6): ALDH9A1, PRMT7, ORC2, VIPR1, CRTAM, NAA40

Column: NIHMS1511995-supplement-5.xlsx-1462_DAZL-enhanced_GO-Unnamed_17
Caption: were significantly enriched for GO terms associated with the extracellular region and plasma membrane (**Data S4**)
Genes (6): ACSS2, KIF5A, MMS22L, DSCAM, PLRG1, HSPA14

Column: NIHMS1511995-supplement-5.xlsx-1462_DAZL-enhanced_GO-Unnamed_18
Caption: were significantly enriched for GO terms associated with the extracellular region and plasma membrane (**Data S4**)
Genes (7): DPP3, SAXO4, SPINT2, COX5A, PIK3CB, BTAF1, SCAMP5

Column: NIHMS1511995-supplement-5.xlsx-1462_DAZL-enhanced_GO-Unnamed_19
Caption: were significantly enriched for GO terms associated with the extracellular region and plasma membrane (**Data S4**)
Genes (6): PAX8, PCID2, TTC29, EMC8, ENTHD1, TONSL

Column: NIHMS1511995-supplement-5.xlsx-1462_DAZL-enhanced_GO-Unnamed_20
Caption: were significantly enriched for GO terms associated with the extracellular region and plasma membrane (**Data S4**)
Genes (6): ABLIM3, MMS22L, NOXA1, EDC3, ALYREF, SETX

Column: NIHMS1511995-supplement-5.xlsx-1462_DAZL-enhanced_GO-Unnamed_21
Caption: were significantly enriched for GO terms associated with the extracellular region and plasma membrane (**Data S4**)
Genes (5): SGO2, MKRN2, MYH3, PSMC3IP, TTC27

Column: NIHMS1511995-supplement-5.xlsx-1462_DAZL-enhanced_GO-Unnamed_22
Caption: were significantly enriched for GO terms associated with the extracellular region and plasma membrane (**Data S4**)
Genes (6): FAM169A, PIWIL1, TAF4B, DCK, MAGEB1, EFTUD2

Column: NIHMS1511995-supplement-5.xlsx-1462_DAZL-enhanced_GO-Unnamed_23
Caption: were significantly enriched for GO terms associated with the extracellular region and plasma membrane (**Data S4**)
Genes (7): COL22A1, PRAMEF12, NUP93, GNL2, MTHFD2, SMAGP, LIG1

Column: NIHMS1511995-supplement-5.xlsx-1462_DAZL-enhanced_GO-Unnamed_24
Caption: were significantly enriched for GO terms associated with the extracellular region and plasma membrane (**Data S4**)
Genes (6): EOMES, LSM14B, PIWIL2, NUP58, EIF4A3, KAT7

Column: NIHMS1511995-supplement-5.xlsx-1462_DAZL-enhanced_GO-Unnamed_25
Caption: were significantly enriched for GO terms associated with the extracellular region and plasma membrane (**Data S4**)
Genes (6): BTBD7, VPS16, CDH1, STK4, SUGP1, COPB2

Column: NIHMS1511995-supplement-5.xlsx-1462_DAZL-enhanced_GO-Unnamed_26
Caption: were significantly enriched for GO terms associated with the extracellular region and plasma membrane (**Data S4**)
Genes (6): PPP2R1B, NUP133, TKTL1, MCMBP, WDR36, ESPL1

Column: NIHMS1511995-supplement-5.xlsx-1462_DAZL-enhanced_GO-Unnamed_27
Caption: were significantly enriched for GO terms associated with the extracellular region and plasma membrane (**Data S4**)
Genes (7): LARGE2, CIART, RRN3, IVNS1ABP, EXD2, KIF11, MIS18BP1

Column: NIHMS1511995-supplement-5.xlsx-1462_DAZL-enhanced_GO-Unnamed_28
Caption: were significantly enriched for GO terms associated with the extracellular region and plasma membrane (**Data S4**)
Genes (6): STRA8, SSBP1, IQCH, VARS1, UBE2J2, METTL16

Column: NIHMS1511995-supplement-5.xlsx-1462_DAZL-enhanced_GO-Unnamed_31
Caption: were significantly enriched for GO terms associated with the extracellular region and plasma membrane (**Data S4**)
Genes (6): PRPF3, TSC22D3, FA2H, SARS2, RIPK4, SLC23A2

Column: NIHMS1511995-supplement-5.xlsx-1462_DAZL-enhanced_GO-Unnamed_33
Caption: were significantly enriched for GO terms associated with the extracellular region and plasma membrane (**Data S4**)
Genes (5): CHD1L, TRPV4, TBCB, NCAPD2, RRP9

Column: NIHMS1511995-supplement-5.xlsx-1462_DAZL-enhanced_GO-Unnamed_35
Caption: were significantly enriched for GO terms associated with the extracellular region and plasma membrane (**Data S4**)
Genes (6): DCAF4, SNRNP200, SIRAL1, MASTL, SNRPE, HSPA4

Column: NIHMS1511995-supplement-5.xlsx-1462_DAZL-enhanced_GO-Unnamed_36
Caption: were significantly enriched for GO terms associated with the extracellular region and plasma membrane (**Data S4**)
Genes (6): TXNRD3, ASB9, MYCBP, COQ8A, RNF17, AQR

Column: NIHMS1511995-supplement-5.xlsx-1462_DAZL-enhanced_GO-Unnamed_37
Caption: were significantly enriched for GO terms associated with the extracellular region and plasma membrane (**Data S4**)
Genes (5): RCC2, ERN2, SLC25A30, GCLC, WDR33

Column: NIHMS1511995-supplement-5.xlsx-1462_DAZL-enhanced_GO-Unnamed_38
Caption: were significantly enriched for GO terms associated with the extracellular region and plasma membrane (**Data S4**)
Genes (6): TRIM37, SIPA1L1, SOX3, FMNL1, PDCD11, HAUS8

Column: NIHMS1511995-supplement-5.xlsx-1462_DAZL-enhanced_GO-Unnamed_39
Caption: were significantly enriched for GO terms associated with the extracellular region and plasma membrane (**Data S4**)
Genes (5): MED17, DMC1, CLN3, TRNP1, PRAMEF12

Column: NIHMS1511995-supplement-5.xlsx-1462_DAZL-enhanced_GO-Unnamed_40
Caption: were significantly enriched for GO terms associated with the extracellular region and plasma membrane (**Data S4**)
Genes (6): TIPIN, ADSL, SLC25A31, SLC12A2, CDC6, SNX11

Column: NIHMS1511995-supplement-5.xlsx-1462_DAZL-enhanced_GO-Unnamed_41
Caption: were significantly enriched for GO terms associated with the extracellular region and plasma membrane (**Data S4**)
Genes (6): MAP4K2, EPN2, MYBBP1A, EXOSC8, MRPS18B, SMC5

Column: NIHMS1511995-supplement-5.xlsx-1462_DAZL-enhanced_GO-Unnamed_42
Caption: were significantly enriched for GO terms associated with the extracellular region and plasma membrane (**Data S4**)
Genes (5): INTS11, HAUS4, STX3, SAMHD1, SLC25A33

Column: NIHMS1511995-supplement-5.xlsx-1462_DAZL-enhanced_GO-Unnamed_44
Caption: were significantly enriched for GO terms associated with the extracellular region and plasma membrane (**Data S4**)
Genes (6): RCAN3, ATP6V1B2, HS3ST6, CEP43, TTC34, SDAD1

Column: NIHMS1511995-supplement-5.xlsx-1462_DAZL-enhanced_GO-Unnamed_45
Caption: were significantly enriched for GO terms associated with the extracellular region and plasma membrane (**Data S4**)
Genes (5): MCMBP, MTX1, ACO2, UBAC1, HAUS6

Column: NIHMS1511995-supplement-5.xlsx-1462_DAZL-enhanced_GO-Unnamed_46
Caption: were significantly enriched for GO terms associated with the extracellular region and plasma membrane (**Data S4**)
Genes (6): PWP2, RAD18, AHCTF1, ZP3, GCLM, FKBP6

Column: NIHMS1511995-supplement-5.xlsx-1462_DAZL-enhanced_GO-Unnamed_47
Caption: were significantly enriched for GO terms associated with the extracellular region and plasma membrane (**Data S4**)
Genes (6): CLIP1, FBXL20, CDC25A, CHIT1, CHCHD4, CRLF3

Column: NIHMS1511995-supplement-5.xlsx-1462_DAZL-enhanced_GO-Unnamed_48
Caption: were significantly enriched for GO terms associated with the extracellular region and plasma membrane (**Data S4**)
Genes (6): IGSF9, TAB3, ARHGEF7, FKBP4, LLGL1, ATP12A

Column: NIHMS1511995-supplement-5.xlsx-1462_DAZL-enhanced_GO-Unnamed_49
Caption: were significantly enriched for GO terms associated with the extracellular region and plasma membrane (**Data S4**)
Genes (5): RAD17, RCC1, LLGL2, PWP1, TLE3

Column: NIHMS1511995-supplement-5.xlsx-1462_DAZL-enhanced_GO-Unnamed_50
Caption: were significantly enriched for GO terms associated with the extracellular region and plasma membrane (**Data S4**)
Genes (5): GPN3, GRAMD2A, ARFGEF2, RASAL2, ZSWIM7

Column: NIHMS1511995-supplement-5.xlsx-1462_DAZL-enhanced_GO-Unnamed_51
Caption: were significantly enriched for GO terms associated with the extracellular region and plasma membrane (**Data S4**)
Genes (5): VMA12, SHQ1, GTF2H3, KCNS1, MYBL2

Column: NIHMS1511995-supplement-5.xlsx-1462_DAZL-enhanced_GO-Unnamed_52
Caption: were significantly enriched for GO terms associated with the extracellular region and plasma membrane (**Data S4**)
Genes (6): FGFR3, PSMB7, IARS1, TBXT, TLE4, SH3BGRL2

Column: NIHMS1511995-supplement-5.xlsx-1462_DAZL-enhanced_GO-Unnamed_53
Caption: were significantly enriched for GO terms associated with the extracellular region and plasma membrane (**Data S4**)
Genes (6): CD9, VWA5B2, MIS18BP1, DARS2, MVD, CSE1L

Column: NIHMS1511995-supplement-5.xlsx-1462_DAZL-enhanced_GO-Unnamed_54
Caption: were significantly enriched for GO terms associated with the extracellular region and plasma membrane (**Data S4**)
Genes (5): HRH1, IPPK, NCAPG2, SBK1, PLEKHH1

Column: NIHMS1511995-supplement-5.xlsx-1462_DAZL-enhanced_GO-Unnamed_56
Caption: were significantly enriched for GO terms associated with the extracellular region and plasma membrane (**Data S4**)
Genes (6): NDRG4, SMPD4, SNX8, CEBPZ, ZSWIM4, NAT10

Column: NIHMS1511995-supplement-5.xlsx-1462_DAZL-enhanced_GO-Unnamed_58
Caption: were significantly enriched for GO terms associated with the extracellular region and plasma membrane (**Data S4**)
Genes (5): MSLN, PXT1, FASTKD3, NELFCD, ZSWIM5

Column: NIHMS1511995-supplement-5.xlsx-1462_DAZL-enhanced_GO-Unnamed_59
Caption: were significantly enriched for GO terms associated with the extracellular region and plasma membrane (**Data S4**)
Genes (6): NDUFA11, TEX101, COPS7A, ZC3H14, DKKL1, PSMB2

Column: NIHMS1511995-supplement-5.xlsx-1462_DAZL-enhanced_GO-Unnamed_60
Caption: were significantly enriched for GO terms associated with the extracellular region and plasma membrane (**Data S4**)
Genes (6): RAD51C, RRAGD, ENTPD6, WDR48, YEATS4, GTF3C2

Column: NIHMS1511995-supplement-5.xlsx-1462_DAZL-enhanced_GO-Unnamed_61
Caption: were significantly enriched for GO terms associated with the extracellular region and plasma membrane (**Data S4**)
Genes (6): ALAD, CIAO1, LIN28B, ENTPD3, SPNS2, EHD1

Column: NIHMS1511995-supplement-5.xlsx-1462_DAZL-enhanced_GO-Unnamed_62
Caption: were significantly enriched for GO terms associated with the extracellular region and plasma membrane (**Data S4**)
Genes (6): ARVCF, ACER2, CHMP7, TMEM63C, SLC30A3, SCN5A

Column: NIHMS1511995-supplement-5.xlsx-1462_DAZL-enhanced_GO-Unnamed_63
Caption: were significantly enriched for GO terms associated with the extracellular region and plasma membrane (**Data S4**)
Genes (6): ERO1A, ASXL1, KLHDC10, CCND1, NSUN2, GCAT

Column: NIHMS1511995-supplement-5.xlsx-1462_DAZL-enhanced_GO-Unnamed_64
Caption: were significantly enriched for GO terms associated with the extracellular region and plasma membrane (**Data S4**)
Genes (5): STRBP, NSUN5, RNF216, MAST2, EIF3C

Column: NIHMS1511995-supplement-5.xlsx-1462_DAZL-enhanced_GO-Unnamed_65
Caption: were significantly enriched for GO terms associated with the extracellular region and plasma membrane (**Data S4**)
Genes (6): NXF2, EIF3D, BLTP3A, GML, NUP205, TMC7

Column: NIHMS1511995-supplement-5.xlsx-1462_DAZL-enhanced_GO-Unnamed_66
Caption: were significantly enriched for GO terms associated with the extracellular region and plasma membrane (**Data S4**)
Genes (6): CKAP2, EIF3B, NDC80, TAF7L, EXO1, RRM2

Column: NIHMS1511995-supplement-5.xlsx-1462_DAZL-enhanced_GO-Unnamed_67
Caption: were significantly enriched for GO terms associated with the extracellular region and plasma membrane (**Data S4**)
Genes (6): ATP11C, GET4, RRM1, EIF3G, PARD6B, TMC6

Column: NIHMS1511995-supplement-5.xlsx-1462_DAZL-enhanced_GO-Unnamed_68
Caption: were significantly enriched for GO terms associated with the extracellular region and plasma membrane (**Data S4**)
Genes (6): KCNH6, CEP192, HOOK1, TBL3, GUCY2C, MTCH2

Column: NIHMS1511995-supplement-5.xlsx-1462_DAZL-enhanced_GO-Unnamed_69
Caption: were significantly enriched for GO terms associated with the extracellular region and plasma membrane (**Data S4**)
Genes (6): RPL3L, EIF3L, CSTF2, MEI1, NFRKB, SFMBT1

Column: NIHMS1511995-supplement-5.xlsx-1462_DAZL-enhanced_GO-Unnamed_70
Caption: were significantly enriched for GO terms associated with the extracellular region and plasma membrane (**Data S4**)
Genes (5): SIN3A, ZMYM1, GRSF1, SSX2IP, EIF5A2

Column: NIHMS1511995-supplement-5.xlsx-1462_DAZL-enhanced_GO-Unnamed_71
Caption: were significantly enriched for GO terms associated with the extracellular region and plasma membrane (**Data S4**)
Genes (5): CEP85, WDR43, AGPS, ATM, ZMYM4

Column: NIHMS1511995-supplement-5.xlsx-1462_DAZL-enhanced_GO-Unnamed_72
Caption: were significantly enriched for GO terms associated with the extracellular region and plasma membrane (**Data S4**)
Genes (6): SFMBT2, STK38L, RASD2, PIP4P1, PRIM2, ZMYM3

Column: NIHMS1511995-supplement-5.xlsx-1462_DAZL-enhanced_GO-Unnamed_73
Caption: were significantly enriched for GO terms associated with the extracellular region and plasma membrane (**Data S4**)
Genes (5): CHRNA5, WDR5, RHEBL1, REPS1, GART

Column: NIHMS1511995-supplement-5.xlsx-1462_DAZL-enhanced_GO-Unnamed_74
Caption: were significantly enriched for GO terms associated with the extracellular region and plasma membrane (**Data S4**)
Genes (5): RNF114, FOXI3, RFX8, SYCE2, RAPGEF6

Column: NIHMS1511995-supplement-5.xlsx-1462_DAZL-enhanced_GO-Unnamed_75
Caption: were significantly enriched for GO terms associated with the extracellular region and plasma membrane (**Data S4**)
Genes (5): FAM53A, HSCB, RNF115, HEATR1, SRSF9

Column: NIHMS1511995-supplement-5.xlsx-1462_DAZL-enhanced_GO-Unnamed_76
Caption: were significantly enriched for GO terms associated with the extracellular region and plasma membrane (**Data S4**)
Genes (6): PIGQ, BAX, ARF3, DENR, GABRA4, RAPGEF5

Column: NIHMS1511995-supplement-5.xlsx-1462_DAZL-enhanced_GO-Unnamed_78
Caption: were significantly enriched for GO terms associated with the extracellular region and plasma membrane (**Data S4**)
Genes (6): FAF1, MCPH1, RIMKLB, HTT, WDR18, NUP37

Column: NIHMS1511995-supplement-5.xlsx-1462_DAZL-enhanced_GO-Unnamed_79
Caption: were significantly enriched for GO terms associated with the extracellular region and plasma membrane (**Data S4**)
Genes (6): TTC21B, MESP2, MRPL38, DGKE, CDC42BPA, PSMC5

Column: NIHMS1511995-supplement-5.xlsx-1462_DAZL-enhanced_GO-Unnamed_80
Caption: were significantly enriched for GO terms associated with the extracellular region and plasma membrane (**Data S4**)
Genes (6): DNAAF5, ALKBH5, MRPS22, NUP210, ZRSR2, PPRC1

Column: NIHMS1511995-supplement-5.xlsx-1462_DAZL-enhanced_GO-Unnamed_81
Caption: were significantly enriched for GO terms associated with the extracellular region and plasma membrane (**Data S4**)
Genes (5): BRCA2, RBMXL2, PNMA5, CD274, STRIP1

Column: NIHMS1511995-supplement-5.xlsx-1462_DAZL-enhanced_GO-Unnamed_82
Caption: were significantly enriched for GO terms associated with the extracellular region and plasma membrane (**Data S4**)
Genes (5): MPC2, FAM178B, BUB1, PLCG2, POP1

Column: NIHMS1511995-supplement-5.xlsx-1462_DAZL-enhanced_GO-Unnamed_83
Caption: were significantly enriched for GO terms associated with the extracellular region and plasma membrane (**Data S4**)
Genes (5): CNOT9, PAN2, BTBD10, FOXP1, PSMC1

Column: NIHMS1511995-supplement-5.xlsx-1462_DAZL-enhanced_GO-Unnamed_84
Caption: were significantly enriched for GO terms associated with the extracellular region and plasma membrane (**Data S4**)
Genes (5): RGS7, TCL1A, CPNE1, DEPDC7, RAB3GAP2

Column: NIHMS1511995-supplement-5.xlsx-1462_DAZL-enhanced_GO-Unnamed_85
Caption: were significantly enriched for GO terms associated with the extracellular region and plasma membrane (**Data S4**)
Genes (6): TBC1D1, DHX40, KCTD18, TMEM18, PDZK1IP1, ESCO1

Column: NIHMS1511995-supplement-5.xlsx-1462_DAZL-enhanced_GO-Unnamed_87
Caption: were significantly enriched for GO terms associated with the extracellular region and plasma membrane (**Data S4**)
Genes (6): GPATCH3, GALNT12, THOP1, OSBP2, CORO1C, PARP1

Column: NIHMS1511995-supplement-5.xlsx-1462_DAZL-enhanced_GO-Unnamed_88
Caption: were significantly enriched for GO terms associated with the extracellular region and plasma membrane (**Data S4**)
Genes (5): ZC3HC1, TRIM54, CCT2, TRIP12, ATG16L1

Column: NIHMS1511995-supplement-5.xlsx-1462_DAZL-enhanced_GO-Unnamed_89
Caption: were significantly enriched for GO terms associated with the extracellular region and plasma membrane (**Data S4**)
Genes (5): RNF220, GET3, TAF1C, AURKA, SALL4

Column: NIHMS1511995-supplement-5.xlsx-1462_DAZL-enhanced_GO-Unnamed_91
Caption: were significantly enriched for GO terms associated with the extracellular region and plasma membrane (**Data S4**)
Genes (6): PLEKHA8, CSTF1, AURKB, RASA2, POLG, ZNFX1

Column: NIHMS1511995-supplement-5.xlsx-1462_DAZL-enhanced_GO-Unnamed_92
Caption: were significantly enriched for GO terms associated with the extracellular region and plasma membrane (**Data S4**)
Genes (6): MTR, AARS1, VPS33B, TRIP13, SMC1B, EZH1

Column: NIHMS1511995-supplement-5.xlsx-1462_DAZL-enhanced_GO-Unnamed_93
Caption: were significantly enriched for GO terms associated with the extracellular region and plasma membrane (**Data S4**)
Genes (6): SOHLH2, GLMN, POLE, CCNB1IP1, GTSE1, TPRN

Column: NIHMS1511995-supplement-5.xlsx-1462_DAZL-enhanced_GO-Unnamed_94
Caption: were significantly enriched for GO terms associated with the extracellular region and plasma membrane (**Data S4**)
Genes (6): GLDC, CYP26A1, DDI2, DNMT1, NAMPT, SHMT1

Column: NIHMS1511995-supplement-5.xlsx-1462_DAZL-enhanced_GO-Unnamed_95
Caption: were significantly enriched for GO terms associated with the extracellular region and plasma membrane (**Data S4**)
Genes (5): VPS13C, SHMT2, USP19, FASTKD4, PHF7

Column: NIHMS1511995-supplement-5.xlsx-1462_DAZL-enhanced_GO-Unnamed_97
Caption: were significantly enriched for GO terms associated with the extracellular region and plasma membrane (**Data S4**)
Genes (5): SLC35G1, NR6A1, SLC22A4, PUF60, TAF6L

Column: NIHMS1511995-supplement-5.xlsx-1462_DAZL-enhanced_GO-Unnamed_99
Caption: were significantly enriched for GO terms associated with the extracellular region and plasma membrane (**Data S4**)
Genes (6): PAK1IP1, PRKAG2, LSS, EIF1AX, ALDH16A1, ARL5C

Column: NIHMS1511995-supplement-5.xlsx-1462_DAZL-enhanced_GO-Unnamed_100
Caption: were significantly enriched for GO terms associated with the extracellular region and plasma membrane (**Data S4**)
Genes (6): BHLHE41, ACLY, BOLL, NT5C2, TIMM50, ARHGAP19

Column: NIHMS1511995-supplement-5.xlsx-1462_DAZL-enhanced_GO-Unnamed_101
Caption: were significantly enriched for GO terms associated with the extracellular region and plasma membrane (**Data S4**)
Genes (5): ZCWPW1, USP14, FDXACB1, ESCO2, ELAVL2

Column: NIHMS1511995-supplement-5.xlsx-1462_DAZL-enhanced_GO-Unnamed_102
Caption: were significantly enriched for GO terms associated with the extracellular region and plasma membrane (**Data S4**)
Genes (6): RPP30, MRPL2, DEPDC5, SPICE1, DGKI, HUS1B

Column: NIHMS1511995-supplement-5.xlsx-1462_DAZL-enhanced_GO-Unnamed_104
Caption: were significantly enriched for GO terms associated with the extracellular region and plasma membrane (**Data S4**)
Genes (6): RAB26, AIFM1, RFC5, TMEM179, TTC19, TTLL12

Column: NIHMS1511995-supplement-5.xlsx-1462_DAZL-enhanced_GO-Unnamed_105
Caption: were significantly enriched for GO terms associated with the extracellular region and plasma membrane (**Data S4**)
Genes (5): UHRF1, PI4KA, NAE1, DDX10, LARP1

Column: NIHMS1511995-supplement-5.xlsx-1462_DAZL-enhanced_GO-Unnamed_106
Caption: were significantly enriched for GO terms associated with the extracellular region and plasma membrane (**Data S4**)
Genes (6): CCNB1, NOP2, PDCD2, CFTR, GLE1, PCGF5

Column: NIHMS1511995-supplement-5.xlsx-1462_DAZL-enhanced_GO-Unnamed_107
Caption: were significantly enriched for GO terms associated with the extracellular region and plasma membrane (**Data S4**)
Genes (5): RFC4, VAT1L, TENT4B, GSR, EPCAM

Column: NIHMS1511995-supplement-5.xlsx-1462_DAZL-enhanced_GO-Unnamed_108
Caption: were significantly enriched for GO terms associated with the extracellular region and plasma membrane (**Data S4**)
Genes (6): MPHOSPH9, ANAPC1, MCM8, MAD2L1, FUBP1, EIF1B

Column: NIHMS1511995-supplement-5.xlsx-1462_DAZL-enhanced_GO-Unnamed_109
Caption: were significantly enriched for GO terms associated with the extracellular region and plasma membrane (**Data S4**)
Genes (5): MCM7, RPS6KA6, RHCG, CCT6A, PLEKHB2

Column: NIHMS1511995-supplement-5.xlsx-1462_DAZL-enhanced_GO-Unnamed_110
Caption: were significantly enriched for GO terms associated with the extracellular region and plasma membrane (**Data S4**)
Genes (6): HUWE1, DBNL, RSPRY1, RPS6KA1, WAS, MACO1

Column: NIHMS1511995-supplement-5.xlsx-1462_DAZL-enhanced_GO-Unnamed_112
Caption: were significantly enriched for GO terms associated with the extracellular region and plasma membrane (**Data S4**)
Genes (6): TPP2, VPS8, HSPA4L, RARS1, PRAME, ITIH4

Column: NIHMS1511995-supplement-5.xlsx-1462_DAZL-enhanced_GO-Unnamed_113
Caption: were significantly enriched for GO terms associated with the extracellular region and plasma membrane (**Data S4**)
Genes (5): MRPL47, PSMD1, CD3E, GTSF1, MPPED2

Column: NIHMS1511995-supplement-5.xlsx-1462_DAZL-enhanced_GO-Unnamed_114
Caption: were significantly enriched for GO terms associated with the extracellular region and plasma membrane (**Data S4**)
Genes (6): KLHDC3, PLD6, CHTF18, KLHL21, URB1, NUP43

Column: NIHMS1511995-supplement-5.xlsx-1462_DAZL-enhanced_GO-Unnamed_115
Caption: were significantly enriched for GO terms associated with the extracellular region and plasma membrane (**Data S4**)
Genes (6): DGKZ, CAMSAP1, ANAPC4, MRPL46, YRDC, RNF180

Column: NIHMS1511995-supplement-5.xlsx-1462_DAZL-enhanced_GO-Unnamed_116
Caption: were significantly enriched for GO terms associated with the extracellular region and plasma membrane (**Data S4**)
Genes (5): PSMD2, MTMR12, GAS2L1, KRT12, CRELD2

Column: NIHMS1511995-supplement-5.xlsx-1462_DAZL-enhanced_GO-Unnamed_117
Caption: were significantly enriched for GO terms associated with the extracellular region and plasma membrane (**Data S4**)
Genes (5): EIF4A3, TDRD5, PHF5A, PSMD5, RANBP2

Column: NIHMS1511995-supplement-5.xlsx-1462_DAZL-enhanced_GO-Unnamed_118
Caption: were significantly enriched for GO terms associated with the extracellular region and plasma membrane (**Data S4**)
Genes (5): DUS1L, SPG11, UTP4, USP28, TALDO1

Column: NIHMS1511995-supplement-5.xlsx-1462_DAZL-enhanced_GO-Unnamed_119
Caption: were significantly enriched for GO terms associated with the extracellular region and plasma membrane (**Data S4**)
Genes (6): PES1, TDRD7, MDN1, DCTN4, MYRIP, FTSJ3

Column: NIHMS1511995-supplement-5.xlsx-1462_DAZL-enhanced_GO-Unnamed_120
Caption: were significantly enriched for GO terms associated with the extracellular region and plasma membrane (**Data S4**)
Genes (5): GLCE, NOL6, ELL, MTMR14, ZW10

Column: NIHMS1511995-supplement-5.xlsx-1462_DAZL-enhanced_GO-Unnamed_121
Caption: were significantly enriched for GO terms associated with the extracellular region and plasma membrane (**Data S4**)
Genes (5): BARD1, HSP90AA1, BRWD1, MRE11, NRIP3

Column: NIHMS1511995-supplement-5.xlsx-1462_DAZL-enhanced_GO-Unnamed_122
Caption: were significantly enriched for GO terms associated with the extracellular region and plasma membrane (**Data S4**)
Genes (5): REV1, KRT17, TDRD9, FANCD2, EIF6

Column: NIHMS1511995-supplement-5.xlsx-1462_DAZL-enhanced_GO-Unnamed_123
Caption: were significantly enriched for GO terms associated with the extracellular region and plasma membrane (**Data S4**)
Genes (5): CAMK4, TAF9B, DMRT1, CLIC6, MMEL1

Column: NIHMS1511995-supplement-5.xlsx-1462_DAZL-enhanced_GO-Unnamed_124
Caption: were significantly enriched for GO terms associated with the extracellular region and plasma membrane (**Data S4**)
Genes (6): NOC3L, THOC6, XPO1, PRDM4, NOL9, DMRT2

Column: NIHMS1511995-supplement-5.xlsx-1462_DAZL-enhanced_GO-Unnamed_125
Caption: were significantly enriched for GO terms associated with the extracellular region and plasma membrane (**Data S4**)
Genes (5): PARP12, PIGW, OGA, PRKCH, ASZ1

Column: NIHMS1511995-supplement-5.xlsx-1462_DAZL-enhanced_GO-Unnamed_126
Caption: were significantly enriched for GO terms associated with the extracellular region and plasma membrane (**Data S4**)
Genes (6): STK31, ESRP1, IGF2BP1, NOL8, MRPS5, PIAS4

Column: NIHMS1511995-supplement-5.xlsx-1462_DAZL-enhanced_GO-Unnamed_128
Caption: were significantly enriched for GO terms associated with the extracellular region and plasma membrane (**Data S4**)
Genes (5): ESRP2, MCM2, UBE2C, MTF2, AKAP11

Column: NIHMS1511995-supplement-5.xlsx-1462_DAZL-enhanced_GO-Unnamed_129
Caption: were significantly enriched for GO terms associated with the extracellular region and plasma membrane (**Data S4**)
Genes (5): MCM3, CDC34, COQ7, EEF1D, TUBA4A
